Gene lists read by software from the paper's tables and supplementary files (Rummagene). Names were converted to human gene symbols, whatever the organism studied; row order is not kept.

Genes (548): PHF6 ASCL1 RBBP5 TCF12 AUTS2 CTNNB1 ETV5 SPIB NEUROG2 KMT2B ESR1 PHOX2A NUP153 SETD1A CRY1 PHF8 KDM2B GATA3 FOXA1 MAFG PARP14 ZNF143 ELK3 KAT2B EHF STAT1 HNF4A E2F1 NR5A2 POLR3D LHX2 PAXIP1 TBX21 POLR3GL DPY30 HDAC2 CEBPG NSL1 ERF MCRS1 SP7 YAP1 NKX2-1 CLEC4F TLX1 USP16 TET2 SMARCC1 KLF3 FOXA2 FOXO3 GTF2E2 CBX8 TFAP2C NFATC1 FLI1 SFMBT1 JMJD6 ASCL2 SREBF1 BACH2 ZNF384 NR1H2 MEIS1 KDM4A XBP1 OLIG2 SMARCC2 GFI1B RBPJL PPARA RAP1A MXI1 ZACN HELLS RARB TBP NR1D2 CRTC2 NRF1 SOX4 AURKB JUNB WIZ PRDM15 ISL1 BCL6 RBPJ NPAS4 AFF3 PAX3 PBRM1 POLR3A GLI1 HOXB4 PPARGC1A PHC1 TBX19 STAT5A KAT5 ETV4 OSR1 ING1 MTA2 DNMT3B SPNS1 DDIT3 ZFX PDX1 AEBP2 RCOR2 CHD1 PHIP NR0B2 TP63 KLF4 INSM1 RYBP BHLHA15 PRDM9 GRHL2 ASXL1 TCF3 RXRG KDM5B RFX1 TAF1 DLX5 TEAD2 PBX3 RAD21 NKX3-1 DMRT1 CREB1 STAG2 IRF7 NOTCH1 SMARCAD1 YY1 IKZF1 RUNX1 SMARCB1 ZFAT KMT2D HIRA RORA RORC FGFR1 HEY1 ELF4 FOS RUNX3 KDM1A MSX1 CBX5 SALL1 BCL11B AR GABPA ZIC1 NCOR2 MEF2D GTF3C1 PHF5A CBX3 NR0B1 H2AX HRAS ZMYND8 BHLHE41 TFCP2 CHD7 FOXK1 ESRRB NKX2-2 BATF PPARG NR1D1 ARID3A PBX1 NCOR1 GATA2 TFAP2A STAT5B SPIN1 AFF4 POLR3G FOXO1 ZBTB17 ZFPM1 KLF15 TAF2 PAX7 PRDM16 KANSL3 RAG2 UBTF NR6A1 CBX7 WDR5 PRDM4 CBX6 MAZ RAD23B TMPRSS4 WT1 LEF1 KMT2A AHR FOXL2 SIRT6 GRIP1 NFIA POU3F2 BRD2 TFE3 CHD2 H2AZ1 SETDB1 PCGF6 CXXC1 NRDC CBFB CTCFL HNF4G MORC3 STAT3 KDM2A NR4A1 LHX6 EOMES MAFK POU5F1 GATA4 RUNX2 MSL1 NFIB NUCKS1 CHRM2 SAP18 HCFC1 TGIF2 SHOX2 GATA1 MEN1 NFATC2 IRF3 HLF SMC3 MED1 HAND2 GPS2 FOSL2 GRHL3 CLOCK INO80 BHLHE40 FOSB NANOG ETV6 MSL2 DMRTB1 MAPK8 ZBTB2 IRF2 POU3F3 LYL1 MBD1 MTF2 RAD51 DAXX DLX3 POU3F1 NFIL3 EGR1 H1-0 MBD2 GATA6 FOXD3 ESR2 BAZ1B ATRX POLR2A CTR9 PTF1A KLF5 CREBBP ZBTB16 HDAC3 TBX5 HMGA1 RCOR1 MYOD1 BTAF1 NKX3-2 CRX TAF12 MEF2C TCF7 DMC1 MZF1 SMARCA4 KDM3A EZH2 CEBPE TDG MAFB ATOH1 TERF2 GFI1 SINHCAF GMNN NELFE NEUROD2 KAT8 MITF DGCR8 CEBPD EBF1 HMGA2 CBX2 E2F3 FOXP1 HDAC1 SOX17 POLR2B TP53 BATF3 EGR2 METTL3 SMAD1 RBFOX2 JARID2 ZMIZ1 TRIM33 MAX RNF2 CDK9 TGIF1 NFYC KDM6A TOP2A ATF7IP SALL4 USF2 PHF19 SUZ12 LMO2 PITX1 TBX3 ELF1 NELFB KDM4B ATF3 HSF1 ERG TEAD4 EBF2 IRF1 ARID1A TET1 MYF5 TRIM63 ZKSCAN1 FOXG1 EHMT2 SMARCA5 TOP2B OGT TEAD1 HIF1A FOXA3 PROX1 SIX4 OTX2 ARID4B CUX2 ELF5 HOXD11 MYCN HOXC9 MLLT3 ESRRA IRF4 THRB NR1H3 TEC CEBPB CTCF TNFSF11 MEF2A STAT4 SMAD3 HOXB5 ATF7 SRF TAF9B EP400 JUN ETS1 KLF1 BRDT ATF4 EP300 RXRA SIRT1 RFX2 PRDM1 ONECUT1 KDM5A TAF10 DPF2 NR3C1 CHD8 MAFA STAT6 HES1 CDX2 EED REST TCF7L1 FEZF2 ELOB MTOR SUMO2 MAF TOP1 SS18 MYC ZIC2 ELL3 POU2F1 BRD4 MYB NCAPD3 NFYB HOXD13 CRY2 SOX2 NFYA SATB1 TAF3 RFX6 DPPA2 NKX6-1 NR5A1 IRF8 DICER1 HNRNPU SRC STAG1 PAX5 SPI1 RARA RFX3 PCGF2 NIPBL REPIN1 ASH2L NPAS3 MYOG SOX3 BRD9 TAF7L KDM6B PER1 SMCHD1 NCOA2 ETV2 BMI1 VDR TCF4 PER2 NFE2 LDB1 SIX2 JUND HOXA9 E2F4 PRDM13 ELK1 NCAPH2 ONECUT2 ZFP57 TRIM28 ZC3H11A MAFF KDM5C IKZF2 NFE2L2 CDK7 CHD4 GTF2B HEXIM1 SOX10 PRDM14 SRSF2 EZH1 MECP2 BMAL1 USF1 PKNOX1 SAP130 FOXP3 HOXA13 UTF1 MED12 NKX2-5 NEUROD1 PAX6 LHX3 DNMT3A DDX21 TFAP4 ATF2 RELA LEO1 HNF1B HSF2 NACC1 SOX9 MYBL1 MBD3 SP1 SMC1A SMAD2 KMT2C STAT2 CEBPA SUPT5H AICDA NELFA EPOP ERCC3 PRDM5 H3-3B KDM4C IKZF3 CDK8 SMAD4 THRA TAL1 CAPG AIRE SF1 FOXF1 RAG1 SIN3A
Column: 12915_2024_1989_MOESM3_ESM.xlsx-BART_RRHO_all-BART_TF_NAME; 12915_2024_1989_MOESM3_ESM.xlsx-BART_RRHO_w_in_loops-BART_TF_Name

Paper: PMC11367862
